Paper: PMC7918886
Gene lists read by software from the paper's tables and supplementary files (Rummagene). Names were converted to human gene symbols, whatever the organism studied; row order is not kept.

Column: ijms-22-01821.nxml--EMT-TF
Caption: sustain the mesenchymal phenotype (N-cadherin, vimentin, fibronectin, and certain integrins) and matrix metalloproteinases (MMPs) (**Table 1**)  EMT transcription factors and their targetsSNAILSLUGTWIST1ZEB1ZEB2
Genes (5): SNAI1 SNAI2 TWIST1 ZEB1 ZEB2
